Paper: PMC6649977
Gene lists read by software from the paper's tables and supplementary files (Rummagene). Names were converted to human gene symbols, whatever the organism studied; row order is not kept.

Column: rkz003.nxml-Table-Participant
Caption: with AAV and their informal carers were recruited in East Anglia (Tables 1 and **2**)  Carer characteristicsC1C2C3C4C5C6C7C8C9C10C11C12C13C14C15C16C17C18
Genes (11): BBS9, C12orf57, C2, C3, C4A, C5, C6, C7, C9, PLAC8, SUPT20H
